Source: Rummagene, which extracts columns of genes from supplementary tables. Genes are given as human symbols even where the study used another organism, and not in the table's order.

Genes (6): ATF4 EIF2AK3 GAPDH NPPA NPPB TMEM117
Column: 41440_2023_1377_MOESM1_ESM.docx-4-Antibody
Caption: purchased from RiboBio (Guangzhou, China). The sequences of siRNA are provided in Supplementary Table **2**  Supplementary Materials

Paper: PMC10550824
